Paper: PMC7704108
Source: Rummagene, which extracts columns of genes from supplementary tables. Genes are given as human symbols even where the study used another organism, and not in the table's order.

Column: elife-61965-fig6-data5.xlsx-data-for-fig6k-gene; elife-61965-fig6-data5.xlsx-data-for-fig6k-gene_id
Caption: Related to Figure 6N
Genes (106): SPTBN1, RASGEF1B, LAMC2, EVI5, TLE3, SERTAD2, KLHL25, SH2B3, MAP4K4, PLEKHG1, ADTRP, YPEL5, FBXO6, F2RL1, ANXA11, SLCO3A1, TNS3, TRAF2, DPYSL2, IL22RA1, MEIS1, ZNRF4, MYO18A, H3-5, RBM33, ZNF696, USP45, EIF5AL1, SYNPO, GSDMB, ITM2B, SNX11, ETV6, FRMD1, IL4I1, TNFAIP3, GALNT2, CNPY1, JADE2, ITGAM, XIAP, PDGFA, PPARGC1B, LHX2, ECI2, MAST4, TMEM52B, CYB5D2, NXN, SERTAD4, SOX1, GATD3, TNF, PTP4A3, CREB5, ANGPTL7, ZNF688, ATL2, NEURL3, SSTR2, CHGA, DENND2D, KAZN, CALCB, GLRX3, TRAF1, CCDC124, TEX261, PSMB9, PPP1R14C, SUMO1, ARNT2, DACT2, FCGR3B, TRIM47, IL31RA, TNFRSF9, TNFRSF6B, MAFF, RAP1GAP, SSUH2, ATP5MC1, AIRIM, RBFA, ADSL, CD58, NRARP, SOX17, DEPP1, PTGES, PPP2CA, FAM234B, NFE2L3, BATF, PELI1, CHST15, TCF20, TNFRSF4, FAM193B, H4C16, EFNA1, SLC25A22, EGFL6, TFAP2A, TNIP1, ROR1

Column: elife-61965-fig3-data8.xlsx-table-for-fig3H-gene; elife-61965-fig6-data2.xlsx-Sheet1-Unnamed_0
Caption: Related to Figure 3H
Genes (6): PTGES, CCL2, LHX2, IL32, TNF, CALCB

Column: elife-61965-supp3.xlsx-DEGs_FPKM-gene_id
Caption: QC metrics for high-throughput experiments.Sheet 1: Basic QC stats for mRNA-seq experiments; Sheet 2: List of differentially expressed genes and FPKM values. Two replicates are shown; Sheet 3: Basic QC stats for WGBS experiments; Sheet 4: Differentially methylated regions (DMRs) between cells treated with 12 days TNF-α vs. 0 hr TNF-α cells; Sheet 5: DMRs between cells treated with 12 days TNF-α vs. 0 hr TNF-α RELA KO cells; Sheet 6: DMRs between cells treated with 12 days TNF-α vs. 0 hr TNF-α TET2 KO cells; Sheet 7: Basic QC stats for ChIP-seq experiments; Sheet 8: Read counts of p65 peaks in various treated samples, normalized in reads per million per kb peak; Sheet 9: Basic QC stats for ATAC-seq experiments
Genes (109): CXCL1, DEPP1, ST20-MTHFS, CXCL3, EFNA1, TNC, STRA6, YPEL5, TNFRSF9, IER3, TRIM47, ARHGEF40, IL32, CCL2, PDLIM3, EMP3, CHODL, SLC16A6, ZNF3, FIBIN, INSC, SOX9, TAP1, TMEM37, IGFBP5, UBD, SDC4, ICAM1, MSX1, SLC12A7, TFPI2, ABCA5, ANKRD33B, ANO9, CALCB, STAC, NFKB1, OAS3, TMCC3, CD83, JUNB, TMT1B, CCL20, APOBEC3B, NFKBIA, C2CD4A, IKZF3, PPAN-P2RY11, SSTR2, GADD45B, FAS, BMP2, MAFA, SERPINA6, MYOM2, SGPP2, NDUFC2-KCTD14, RNF207, NRXN3, TIFA, EGFL6, PLA2G4C, SLC16A9, HSPA1A, MAP3K8, BCAR3, SLC2A6, DDR1, FEZ1, PHACTR3, PTGES, FABP6, RELB, OR2I1, CXCL5, PRSS23, TLE6, LTB, CSF1, OPTN, BCL3, CXCL2, PPP4R4, IRAK2, TNF, STX11, CXCL8, IRF1, MAP2K6, JAM2, TAPBP, NFKB2, CLIP2, HLA-F, CXCL6, LHX2, ZNF385C, ERAP2, C1QTNF1, FLOT1, EDIL3, KREMEN2, CXCL10, IL6ST, C1orf167, LGALS1, SAMD11, BIRC3, TNFAIP3
